Source: Rummagene, which extracts columns of genes from supplementary tables. Genes are given as human symbols even where the study used another organism, and not in the table's order.

Genes (5): SP1 SP2 SP3 SP4 SP5
Column: main.nxml--Homing_Peptide
Caption: rounds of biopanning, and the final frequency was the highest of the phages examined (**Table 1**)  Amino Acid Sequences and Phage Plaque Frequencies of Peptides that Specifically Home to Spinal Cord in the Fifth Round of BiopanningSP1SP2SP3SP4SP5

Paper: PMC6538929
